Paper: PMC12886973
Source: Rummagene, which extracts columns of genes from supplementary tables. Genes are given as human symbols even where the study used another organism, and not in the table's order.

Column: 41467_2025_68192_MOESM6_ESM.xlsx-Sheet1-Dataset_4_AKAP95_targets_AKAP95_MLL-AF9_joint_targets
Genes (413): DLGAP5, PDE7A, FLOT1, GALNT7, ATP2B1, SP4, KIAA0825, NDRG3, ITGA2, ITGB8, SERPINE2, LGALS1, PRKCA, ERAP1, APLP1, RAB18, NPC1, NDC80, ENAH, RORB, SLC19A2, CLTCL1, HMBOX1, FAM120A, UGT8, TNFSF9, ZFYVE16, TSLIG3B, RUMY1, CRIP2, PPP1R12A, SETD2, PCBP2, TAX1BP3, TEX261, BNIP3L, KLHL26, ZIC2, DNAJB1, FKRP, SKAP2, EPHB2, GLI3, UBE2S, LRIG1, CDV3, RBL1, TMEM52, NFIL3, SEMA4F, CDH2, TAF8, PALM2AKAP2, SOCS6, TMEM131, SPCS3, ZNHIT6, KLF3, LRRC8C, SOS1, GAS1, CD55, PLCXD2, MTMR2, ZC3H11A, SPTLC2, KIAA1217, NFYB, ZC3H10, CKS2, ZC2HC1A, SLC9A1, PCLO, CCNG2, CHP1, GGCX, MATCAP2, MOGS, NAV2, TUSC3, CKAP2, BDNF, WASF2, CREBL2, CDKN1B, NFKBIZ, SKIDA1, IFNLR1, SOWAHC, HMGB2, BAMBI, RFX3, LRP12, TIMP2, BCL6, GXYLT1, SEMA3C, METTL9, TPRG1L, C1QTNF3, CITED2, DBF4B, MIS18BP1, TP53BP2, CAMK2D, H2AC14, CXXC4, KDM4B, MT1F, UBXN4, MAPK6, LY6G5C, AGO4, IRX5, ETS2, MTMR11, JUND, PTBP3, MEIS2, PIGS, ARL6IP1, CADM1, HYCC1, TAOK3, ANKRD40, CAMSAP2, AVPI1, CEBPB, ANO6, ADAMTS6, PMP22, ISCA2, KLF5, AK2, MTUS1, POU3F2, DOCK11, GPSM3, KPNA3, PAN2, SMIM14, RPAP3, RNF217, AHNAK, AKIRIN2, VIM, NUF2, EPHA5, FZD2, USP32, MBNL2, PAPSS2, UBE2Q2, MUC1, EGLN3, YWHAZ, IER5, LGR4, THBS1, SMAD2, ARHGAP5, IRS2, SFN, CXCR4, TJP1, PPP1R15B, AURKB, GDI2, C12orf75, PIK3R3, SUPT20H, SMC2, CSNK1E, CTNNA1, H1-10, CDR2, SEMA4B, BUB1, ATL2, PPP2R5A, KLF6, EYA4, WASL, DARS2, GFPT1, RUMY4, ARRDC3, UBA3, ZSWIM6, PRKCD, HES1, PLK4, CDC25C, SPDYC, OSGEPL1, IQGAP1, TMEM59, PTPN23, PPIL1, CAPN5, SLC43A2, SKA2, GABARAPL1, HP1BP3, STAC2, ZCCHC2, NEK7, KDM7A, TLE3, TSHZ1, ITPR3, MID1IP1, ADAM9, BHLHE40, CEBPA, C1orf21, ASXL2, WIPF1, EPC2, ARHGAP28, RTN4RL1, CTDSP1, NDUFV3, FIBCD1, ADD3, ACSL3, SAMD4B, AP1G1, E2F3, F8A3, ATP6V1E1, CCNJ, MAPK1, RNF38, CDK18, CLCF1, ZHX1, PIM3, CCNYL1, KCTD9, IER5L, TMEM123, KLF12, PEG10, TMT1A, MBD6, DDX24, CDKN1A, DUSP5, RB1CC1, FNDC3B, MEX3B, PGRMC1, TTF2, TUBB3, CPM, ODF2, FYN, SYT17, BTD, ATP8A1, HSPA13, KIF20B, RNF4, ITSN2, MLLT3, NCOA6, ENTPD7, SLC7A2, TROAP, CSE1L, CACNA1G, ARL5B, PSRC1, RTN2, ROBO1, ACSL1, ARHGEF18, DNMT3B, MCU, SOX18, TRDMT1, TMEM170B, E2F8, RUNX2, TMPPE, DCK, NDUFS8, TRPM4, TOP2A, TMEM50B, CD46, TGFB1I1, MAP1S, ITGA3, PIM1, QKI, ADARB1, MTFR2, TGFBR1, B3GALT4, MALT1, TGIF1, ATP1B1, DBP, SNX6, SLC11A2, PRDM1, CTDNEP1, GREB1L, STRN3, GNE, TMEM50A, OTUD4, VAX2, RGL2, SCML2, WAC, CERCAM, TGOLN2, KIAA0040, HOXC9, DESI2, ZNF821, ARHGAP29, ATP2A2, ASPM, MEX3C, SET, XPO6, RALB, FBXO42, CILK1, PLOD2, ZNF652, FOXJ3, SSBP4, ARHGAP21, MMP17, ARHGAP17, CEBPZ, HMMR, BTBD2, PLXNA3, MPP7, SMC4, LAMC1, FDFT1, SMIM1, PROSER1, IRF2BP2, USH1C, KAT6B, ZCCHC3, HIP1, C1GALT1, TAF5L, SLMAP, COL7A1, PRKCI, RNF24, PIK3CA, HS2ST1, CUX1, TANC1, VCL, HMGB1, ACP2, INHBE, CCDC88A, HR, ICAM5, ZMIZ2, STARD3NL, TPD52, PXN, SGK1, RAPH1, APOLD1, MAP1LC3B, MAP3K1, CCNA2, MPP2, GLCE, NUFIP2, APLP2, NUP188, ADARB2, KIF2A, TEAD1, MOB1A, PLCH1, ADRB2, ARHGAP26, ST6GALNAC6, FBXL20, ZBTB10, RIMS3, UBR5, RAB10, DUSP10, HSDL2, RCAN3, PDP1, PPM1B, ARHGEF28, NFATC2, RAD51AP1, SACK1D, SMAD5, TRIM6, RSBN1, SGTB

Column: 41467_2025_68192_MOESM6_ESM.xlsx-Sheet1-Unnamed_2
Genes (177): ZIC2, GGPS1, LHX1, SENP6, MEF2C, PRDM2, FOXP1, SKIDA1, NAA15, TAPT1, NOTCH2, FAM78A, HOXA10, SUDS3, LMX1B, SOCS2, HOXA7, DMRTA2, LAMP5, ERBIN, JMJD1C, LIN7A, BCL11A, RPS29, ZMYND11, HOXA3, BUB3, RSBN1, FBXO11, LRRC8C, IRX5, WEE1, LRRC8D, SATB2, EXOC8, REV3L, PIGL, NUDT4, EBF3, SATB1, PHIP, SOS2, NEK7, HIPK3, MLLT10, APOLD1, BAZ1A, RGPD2, WNK1, RUMY2, TCF4, PARP8, MSL2, AFF1, HOXA11, KCNN2, NRIP1, ARID4A, CNOT6L, PAX6, TNPO1, TRPS1, GPR27, HMMR, KLHDC2, PHLPP1, CPEB2, SFMBT2, HOXB3, EMB, ELF1, REEP3, GPR19, VPS54, ARHGEF6, RUMY3, SCAF11, PITX1, PSPC1, KLHDC1, PHTF1, DYRK1A, NSMAF, HMX2, FOXD4, NIPBL, RUNX2, LHX9, PROK2, PBX3, HOXB5, IGF2BP2, C6orf120, WBP4, HINT1, FAF1, DENND1B, NKX2-3, CDKN1B, GOLGA8M, C9orf85, PRRG4, DIS3L, WDR27, HECTD1, RREB1, BAHCC1, GNAQ, SP9, CD302, CHRFAM7A, C3orf80, HMX3, NAA16, FOXL2NB, ZFX, ELF2, ANO6, KDM6A, RNF220, ZNF521, EZH2, ARID1B, NDUFC1, PTEN, SPEN, MEIS1, PSMA1, DENND4A, SOCS6, PDE3B, IFT80, TCF12, DNAAF2, TBX2, SMC4, IRAK3, BAZ2B, HIPK1, FUT4, NOL7, KBTBD2, DRC8, CDK6, CRYBG1, EGLN1, PDE7A, SRGAP2B, HOXB2, ZBED5, SRSF11, MLLT3, SLTM, MBNL1, LIN54, SEC31A, ZCCHC2, PITPNC1, DOCK8, HHEX, CDKN2C, VRK2, EIF4E3, CLEC2B, HOXA9, LRR1, ST8SIA6, SRGAP2, HMGA2, RUMY4, ASF1A, GOLGA8O, FOXD1, CBFB, RUMY1, LMO2, HOXB4

Column: 41467_2025_68192_MOESM6_ESM.xlsx-Sheet1-Unnamed_4
Genes (18): RUMY1, SKIDA1, APOLD1, ANO6, NEK7, HMMR, PDE7A, LRRC8C, MLLT3, RUNX2, RUMY4, IRX5, ZIC2, SOCS6, ZCCHC2, RSBN1, SMC4, CDKN1B

Column: 41467_2025_68192_MOESM7_ESM.xlsx-Sheet1-Unnamed_14
Genes (809): ACTR2, AFF4, DUS3L, URGCP-MRPS24, PLEKHJ1, ZNF302, EP300, NELFA, ZNF512B, PDCD7, MEA1, LMNA, ABHD12, RHPN2, OAT, AHCY, SNX9, ZNF524, SRSF3, SLC32A1, ADGRF3, KAZALD1, SRF, ADPRS, CAND1, TUBB4B, CACNG2, CTDNEP1, HDAC4, UEVLD, RCCD1, DIPK1B, ZNF689, TMEM235, TBCA, PRRC2B, SRL, FNBP1, NAA25, IRGQ, PSMC3IP, ANKMY1, GBX1, R3HDM2, ZNF326, RAB37, LRFN1, MCM6, HSP90AA1, POLG, ZNF703, STAT5B, FZD6, MTMR3, SMOC1, UBC, AKAP10, NBR1, USF2, EVI5, PKM, NOSIP, TRMU, PACS2, XRCC3, IFNLR1, GAPDH, CEBPA, RELA, VEZT, CERS2, LLGL1, OR1F1, SRXN1, ZNF383, CDC27, MCM7, EIF3I, MON1A, REPIN1, RPL32, CARS2, TXNDC5, IDH3B, UNC5A, HPCA, KIF18B, RAD9B, XKR7, RIC8B, NPAS4, URGCP, SMIM11, DSTYK, SZRD1, CEP131, TXNDC17, GRIN1, AMFR, HNRNPUL1, MBD3, MGRN1, DENND6B, SCG3, PPP6R1, MKNK2, MCM5, YY1, ARHGEF7, ZNF337, CPSF2, TENT2, ATXN10, ZNF628, NR1H2, USP16, PAX2, PLAGL2, HNRNPM, ANKRD11, TEDC2, FBXW5, PHF2, EXD3, SNRPA, MRPS23, DDIT4, SLC39A3, CKAP4, HUNK, EXOSC6, POLR3E, LAMTOR2, ZNF790, BTRC, PSMD7, UCKL1, ZBTB21, DDX54, GTPBP3, NENF, ZNF32, PKMYT1, RPL13A, ADCK2, TRAF4, EID2B, TNFRSF1A, MLF2, LDLRAD4, GNE, AXIN1, AMBRA1, POLR2J3, PPA1, FEM1A, PILRB, ZNF30, ZBTB7A, TAF5L, KDM4B, RPL22, ARFGAP1, CANT1, TARS2, ZNF564, CCT7, ME1, POLK, CCDC66, WTIP, CROCC, HAUS8, DCAF5, PSKH1, ZNF460, PSMC6, CSNK1D, LHFPL5, CHERP, ZNF71, ARHGEF18, TBL3, WDR45B, FAM133B, TCERG1, CRTC2, DAZAP2, DNMT1, MRM3, MSL2, DRC8, ZNF500, ZNF213, COA3, TLE5, TPP2, ZNF624, RABEP1, DNAJC27, MED25, SNX17, CEBPG, ACOT7, FHIP2A, DCTN4, XIAP, PRDM4, NDUFV2, ERCC3, DMKN, KIF3A, IFT38, TCF7L2, LIG3, KCNC3, ZBED8, SRC, TMED10, SLC25A29, BSN, AGPAT3, CYREN, NDUFB2, FAM24A, DESI2, SHISA7, THAP3, SPTBN4, DEGS1, GALT, SMG1, INO80, RBCK1, CAMSAP1, ZDHHC16, IMPDH1, PRDX2, DOCK7, CHAF1B, CDIP1, NR2F6, UBE2L3, LPGAT1, MARCHF4, ASF1B, EIF3L, SAT2, SRSF6, THAP5, GRIK3, DHRS13, EIF3A, ARIH1, GCN1, STMN3, CCDC200, CCSAP, ZNF568, FBXL14, DIDO1, HLCS, DYRK1B, HDGFL2, HIGD2B, ZNF687, USP3, DGCR8, SNRPA1, PTGFRN, DYRK1A, PRCC, INO80D, B3GALT6, RTEL1, CCDC33, SEC16A, ZFR, UQCRC2, BLCAP, NADK2, RBM39, KCTD15, HDAC7, ATXN7L3B, MICAL3, PPP1R9B, C21orf58, LYRM1, MYO9A, NPLOC4, ZNF180, SLC5A6, TIMM29, ZNF536, MAP3K10, ANKRD54, MLEC, ELMO2, S100A7A, LIG1, PDXDC1, CAPN10, PIK3R2, SLC35E2B, KPTN, MAPK6, RNF187, KPNA6, ZNF829, PLCE1, GPR6, XRN2, RPS16, PRPF8, PIGP, C19orf12, DGKE, NOLC1, CCDC122, HES4, FEM1B, ZC3H4, OGFR, E2F2, PDE12, UBE2I, RNF4, WSB1, VAPB, TNPO2, VDAC1, UBE2Z, DSN1, ZNF175, LONP2, CDC40, PGLS, SEC24C, SFPQ, ESPL1, HNRNPF, RAD52, KCMF1, CEP170B, RPL27, CUL1, STX16, DNMBP, ITPR3, NRF1, ZNF48, ZSCAN22, PIAS4, MAPK8IP3, RGS9, VPS54, TSLIG3C, PAPOLA, PBX3, USP48, EPHX4, BPIFA3, ADGRB2, CENPV, ZNF584, YTHDF2, FBXO28, CPSF7, PGP, KBTBD7, SELENOO, HMGN2, RBM12, DLGAP3, TSR1, ZNF335, ZNF362, DPP8, SAMD11, CEP250, TBC1D9B, LZIC, PITX1, SMARCD2, MYL5, NEXN, MLH3, ZCCHC3, SYT7, USP24, TUG1, RAPGEF1, SVOP, MYLIP, NUDT3, COQ8A, ITGAE, RPN1, GRM2, CDCA4, HNRNPH1, RNF38, NPTX1, RPL30, GFER, FAM131A, KHDC1, JOSD1, SNUPN, SYT5, TDRD3, KCNAB2, NAE1, SYNDIG1L, PHACTR3, ZNF324B, RPS15A, VDR, ZNF282, LBR, MTMR7, LRFN3, PATJ, SIL1, SCAF8, BARHL1, ATE1, SENP6, PREX1, TRIM67, ZNF420, SPAG6, ERC2, DDX6, ASPHD1, CEP170, CYFIP2, RAI1, ZNF576, ZNF629, MED27, RIN3, SLC35A1, WHAMM, TARBP2, RNF14, PSMC1, ZBTB4, SIGLEC16, STK17A, SLC35G2, RPS4X, ARPP19, ZNF346, FOXM1, LARP4, TLE3, NDUFAF8, CSE1L, SUGP2, ZNF260, PLK3, BCL2L1, ZNF747, BZW1, SRSF4, SHBG, DCTN2, EBLN2, MMP24, RBM41, BRD7, PTPRH, NDUFS3, SWSAP1, HAPSTR1, KPNA1, METTL26, SLC1A5, RPL10A, RAF1, BAG3, DDX17, CEBPB, RBM25, ARL6IP4, SLC9D1, NELFCD, SYT14, SELENOW, KCNH2, TBX2, FKRP, KYAT1, CHST8, AKAP8L, AMD1, TLX3, MIDN, UCK1, ZCWPW1, SON, NCOA6, NELFB, PDCD5, ALG12, SF3B3, YTHDF1, ING1, TTLL4, GPATCH2L, BRMS1, HCN4, PTPN9, CHKB, CEP112, UTP11, FASN, SCN10A, DISP3, NDUFA11, ARID1B, CCAR1, UBE2V1, SP2, UNC13A, TUBA1B, SORBS3, CANX, NFE2L1, GPATCH8, ZNF75A, SRRM1, NUP214, FBXO17, AKAP8, UTP18, ZNF565, CEP85, HMGXB4, CAPNS1, AFG3L2, SLC25A10, CAPRIN2, PPP2R1A, HECTD1, UBA52, LRP6, RPLP0, SH3GL1, CPLX2, PAX3, NFKBIB, PCBP3, TRIOBP, SETD2, DGCR6, CHCHD4, ZC3H14, RFNG, GRM8, UPF1, ADGRB3, TSPAN3, KMT2B, ALDOA, TST, NRARP, PSMC2, SMO, CDIPT, GIT1, MAP2K2, PTGES, SRRM2, BTBD2, GRAMD1A, ZBTB38, THAP11, ZNF621, TMEM63A, NDUFS2, TMEM147, CDK2, NACC2, ATP5F1B, URI1, MBTPS2, KCNH6, TRPC1, MLST8, MRTFB, RBFOX3, STK24, LDLR, PCBP2, NHEJ1, KLHL22, GNGT2, UBAC1, CHST3, EID2, PLA2G4C, RPL19, CTBP1, ELAVL1, MSH6, DCAF6, ZNF649, TAB1, HACD3, RAD50, NOL12, TIMELESS, IFNGR2, PRR12, LSR, TMED4, AKAP7, NCOA5, FBL, DELE1, KAT7, NACC1, ARHGDIA, FGF17, CDK2AP1, FYRD1, TMEM259, OVCA2, ZC3H7B, PPAN-P2RY11, ZIC2, PCGF3, ZNF652, ZNF599, ZFYVE19, LMF2, PBK, ANK1, CKAP5, MAPK8IP2, SBF1, NPHS1, TOMM20, CDC25C, PHF12, SKI, CCDC57, PTPRS, DUSP28, RAC3, KATNBL1, ACTL8, SLC30A5, TEF, DOCK9, ZFP82, ORMDL3, UBE2A, KRIT1, FAM13B, PGAP6, OGDHL, SRR, IPO9, EPHA10, DIS3L, YLPM1, ATP5MC3, LIN9, SMAD6, H4C2, CEP350, GOLGA7B, ATF5, MRPS25, CHRNB2, CFAP126, ZC3H7A, FBRS, RPL11, NETO2, LONP1, SMARCC2, ERCC4, ZNF45, SLC9A8, RBBP6, PDIA3, SET, AP3B2, RPL29, GTF2F1, SMARCE1, NCOR2, PIGU, FANCI, WNT3, DEGS2, ZNF529, CLK3, POLR2I, SDF4, MARK3, ZNRF3, PARD6B, ZNF792, IBA57, TRIM56, CNBP, HNRNPL, MOGS, BRD1, AFG1L, SULT1A1, RPL6, SPEN, UFSP1, ZNF181, PIK3C2A, WAPL, NFATC3, MNX1, COL5A3, TELO2, A1BG, AK2, LRRC41, DAB1, PSMD3, SEPHS2, LIN28A, UQCRFS1, EGR3, CELSR3, NUDT19, RPL23A, KAT6A, PLD6, ARMH3, CDK5R2, ATCAY, PAIP1, NAA60, CTNNA1, RAB11FIP3, CIC, HEXIM1, DNAJC3, PLD2, DPYSL2, LSM14A, APRT, POLR2A, EVL, NOP14, COX5A, ARL8A, PHLPP2, ZRANB1, ATP6V1G1, CELF4, EMC3, RASSF1, TRDMT1, PDCD4, SELENOV, CYB561D1, UBE2V2, PLEKHH3, SCAMP2, SLC71A1, GPR137, PLXNB2, NEIL3, RUSF1, C1QA, EFCAB14, BICRAL, ATXN2L, ZNF121, UBB, SETD5, SGCE, UBIAD1, NSD1, SETD1B, ASPSCR1, SNRPB, MAP1S, CUL5, ZNF598, DBH, FIZ1, WNK1, SULT4A1, HTR5A, APLP1, SYN1, POLR2E, ZNF664, TTC8, PRRC2C, CARMIL2, MED11, NT5M, ZER1

Column: 41467_2025_68192_MOESM7_ESM.xlsx-Sheet1-Unnamed_15
Genes (811): MAP2K2, MSH6, SIGLEC16, NENF, MLST8, PTGES, CTBP1, STX16, NBR1, HAPSTR1, HNRNPH1, BRD7, ZIC2, MTMR7, MARCHF4, ZBTB4, LIG3, RPL27, OVCA2, PSMC2, BRMS1, UBE2V1, IFT38, MEA1, DGKE, SZRD1, ACOT7, EPHX4, ZNF512B, PKM, CDK5R2, RBBP6, GCN1, BAG3, SRL, UBC, CHKB, NSD1, DCAF6, ATP5F1B, TRIM67, SPTBN4, TPP2, THAP3, TTC8, SRSF6, LRFN1, BSN, SYT7, SRSF3, EBLN2, UPF1, NACC1, SEPHS2, ZBED8, PLEKHJ1, UBE2Z, TMED10, ATCAY, SNRPA, GALT, ADGRB2, ZRANB1, DRC8, ZCCHC3, STK24, DHRS13, KRIT1, ZDHHC16, MMP24, SULT1A1, FBL, SYN1, LONP1, CUL5, MKNK2, CHRNB2, POLR3E, GRAMD1A, SBF1, KCTD15, DDIT4, SNRPA1, ZBTB38, SHISA7, TAB1, RNF14, CKAP4, GPATCH8, PPAN-P2RY11, TNFRSF1A, DISP3, ARHGEF18, ZNF703, PSMC3IP, TEF, RPL29, RPL6, EIF3I, RPL30, NR2F6, IFNLR1, MYL5, SELENOV, HDAC7, SCG3, GAPDH, NEXN, DYRK1A, DEGS1, COA3, CDIPT, DDX17, FYRD1, CAMSAP1, WAPL, C19orf12, NPLOC4, CELF4, RASSF1, LMNA, GFER, GPR137, SETD2, TRPC1, TUG1, MIDN, EIF3L, IPO9, YTHDF1, UBE2A, UCKL1, EFCAB14, ZNF524, NCOA6, AFG1L, UEVLD, TDRD3, PLD2, HES4, UBAC1, RPLP0, ZNF30, TNPO2, PAXX, DDX6, SRRM1, LRRC41, FAM24A, PLEKHH3, PILRB, LRFN3, ZNRF3, POLK, SKI, PLD6, REPIN1, BZW1, INO80D, ZNF664, PLK3, ING1, DNAJC27, TRIOBP, MCM6, PACS2, RTEL1, SLC25A29, AGPAT3, ZNF213, LONP2, SLC71A1, CPSF7, ZC3H7B, OAT, CAPRIN2, ZNF652, CCT7, FEM1A, TMEM259, PDE12, RNF38, MAPK6, CCDC200, CELSR3, EXOSC6, USF2, ESPL1, CHST8, GTPBP3, NRARP, SF3B3, AXIN1, MED27, PLA2G4C, SENP6, ZC3H7A, MCM7, PIGU, FAM131A, PHF2, PGAP6, NACC2, KAT7, ZNF536, RPL11, CYFIP2, DIDO1, SRR, PTPRS, MCM5, NEIL3, PTPN9, CCDC66, KCNAB2, APRT, DUS3L, SEC16A, EIF3A, TUBA1B, ANKRD54, PTPRH, H4C2, DEGS2, AMD1, PRR12, XRN2, IMPDH1, SLC9D1, MBD3, NOLC1, ADCK2, ELMO2, CHST3, HNRNPF, E2F2, UBA52, ZNF689, HNRNPUL1, SYT14, ZNF420, KPTN, MAPK8IP2, XIAP, PBK, ATF5, HAUS8, WHAMM, LDLRAD4, ZNF628, ZNF565, RPS16, TENT2, COQ8A, MED11, LAMTOR2, DBH, NELFCD, DELE1, ATXN7L3B, LIN9, TIMELESS, RBM39, DOCK9, THAP11, NUDT3, PDXDC1, ARL8A, DESI2, FIZ1, DSN1, NDUFA11, RELA, FOXM1, CNBP, ZNF181, IBA57, PCBP3, ZNF576, MON1A, ZNF324B, OGDHL, CDK2AP1, PHF12, FZD6, PKMYT1, KPNA1, METTL26, CCDC57, KCNH2, DAZAP2, A1BG, CEP131, KCNH6, LARP4, ZNF629, NAA25, CROCC, ARPP19, ERCC4, EGR3, B3GALT6, R3HDM2, UQCRFS1, PDCD5, TXNDC5, SLC35E2B, RAD52, JOSD1, GRIN1, HDGFL2, MYO9A, ZNF260, FHIP2A, NFATC3, ZFYVE19, MSL2, SRXN1, UTP18, CCAR1, DIS3L, CERS2, SPEN, RBM41, OR1F1, ANK1, PRDX2, NT5M, STAT5B, CPLX2, GTF2F1, SCAF8, FGF17, ZNF792, KAT6A, ZNF790, ZNF362, HDAC4, SFPQ, DMKN, SMARCC2, HNRNPL, HACD3, DGCR6, SORBS3, ZNF45, POLR2A, CKAP5, FAM133B, CDC25C, HEXIM1, SELENOO, ZSCAN22, ADPRS, ARIH1, RPL23A, RABEP1, SNX9, UNC13A, SLC32A1, PHACTR3, DCAF5, ZNF747, AMFR, EMC3, ERCC3, MYLIP, PIAS4, SGCE, LIN28A, CUL1, ZNF564, DAB1, CACNG2, PIK3R2, HLCS, UBE2I, GRM8, NETO2, AP3B2, DNMBP, RAB37, LMF2, LHFPL5, MAP3K10, RBM12, SMARCD2, DNAJC3, LLGL1, FAM13B, PSMC1, SET, IRGQ, TXNDC17, NDUFV2, DDX54, RPL32, PSMD7, HMGN2, MRM3, RNF4, HPCA, NHEJ1, RBM25, CIC, AFG3L2, CRTC2, RAD9B, PDCD7, RBCK1, FASN, PGLS, BTBD2, TLE3, ZNF282, AKAP8L, CPSF2, FNBP1, RAD50, CAND1, KDM4B, SMAD6, LBR, MRTFB, GPR6, CARMIL2, MICAL3, LSR, TMED4, INO80, HIGD2B, NR1H2, NPTX1, CENPV, SMO, NDUFAF8, LRP6, CDC27, ZNF568, PPA1, TUBB4B, ERC2, NAA60, SRF, URGCP-MRPS24, ASF1B, SULT4A1, ZNF121, RPS4X, PAX2, WSB1, HNRNPM, TOMM20, KCNC3, SETD1B, TBC1D9B, ZER1, KLHL22, ZC3H4, AHCY, EPHA10, SON, THAP5, HCN4, CDK2, ARFGAP1, SLC25A10, DSTYK, TRDMT1, IDH3B, ADGRF3, YLPM1, ZNF500, RIN3, CARS2, ARL6IP4, PRCC, RFNG, STMN3, VDR, RPL13A, EXD3, PIK3C2A, FBXW5, ARID1B, ZNF48, CAPN10, AMBRA1, HECTD1, MED25, DPP8, ZNF529, URGCP, WDR45B, CYREN, TEDC2, CEBPB, SVOP, ZNF180, CEP350, SEC24C, ZBTB21, LIG1, SNX17, ZFP82, LZIC, PREX1, PSMD3, SLC39A3, SIL1, DPYSL2, DOCK7, CAPNS1, NRF1, MRPS23, CCSAP, COL5A3, SETD5, ACTL8, RUSF1, YY1, SHBG, ZNF302, DCTN2, TRIM56, GPATCH2L, FAM174C, KPNA6, DLGAP3, HTR5A, SRRM2, ORMDL3, FANCI, IFNGR2, AK2, TAF5L, TARBP2, PPP6R1, PRRC2C, PATJ, ZNF71, GNE, AKAP8, HMGXB4, ZNF346, GNGT2, SMOC1, CHAF1B, PDCD4, S100A7A, RAI1, KIF3A, PPP2R1A, PSKH1, UQCRC2, MAPK8IP3, PAIP1, NOP14, CEBPA, PSMC6, POLR2I, URI1, TCF7L2, UFSP1, MLH3, ZNF687, XRCC3, SRSF4, VDAC1, ZC3H14, TIMM29, PGP, ZNF599, ZNF621, BCL2L1, SP2, RBFOX3, SDF4, RAF1, DGCR8, RPL22, SUGP2, GOLGA7B, POLR2E, SMARCE1, DNMT1, WTIP, BRD1, USP48, TCERG1, KBTBD7, MRPS25, CTNNA1, CFAP126, NPHS1, RCCD1, TST, ITPR3, RIC8B, TARS2, PITX1, CCDC122, SNUPN, MLEC, CCDC33, MAP1S, KCMF1, CANX, MGRN1, ZNF383, AFF4, NDUFS2, ZNF326, TMEM147, CDCA4, ITGAE, GRM2, NCOR2, HUNK, NELFB, VAPB, USP24, SWSAP1, PHLPP2, TRMU, SLC35A1, ZBTB7A, KYAT1, UBB, ELAVL1, CEP112, NADK2, PARD6B, NDUFS3, SCN10A, ALG12, ZNF460, ATE1, PLAGL2, CEBPG, RGS9, PRPF8, BLCAP, ATP6V1G1, PRRC2B, DYRK1B, UCK1, XKR7, SLC5A6, NPAS4, NOL12, NCOA5, HSP90AA1, C1QA, CEP170B, SH3GL1, FBXO17, CANT1, PCBP2, ZNF598, SPAG6, PRDM4, ARHGDIA, ZNF624, KAZALD1, SLC30A5, RPL19, ANKMY1, ASPSCR1, TELO2, FBXO28, MARK3, BPIFA3, CYB561D1, RHPN2, LSM14A, ZFR, EID2, ZNF337, NELFA, FKRP, NUP214, RPN1, WNK1, EVI5, CSE1L, UTP11, TMEM235, PLXNB2, CHERP, ZNF584, ASPHD1, NFE2L1, ZNF335, SYNDIG1L, TRAF4, SMIM11, MNX1, DENND6B, PBX3, SAMD11, VPS54, SLC1A5, TBX2, LYRM1, TBCA, C21orf58, RAC3, SMG1, ZNF649, ATXN10, RPS15A, SYT5, SLC35G2, SRC, STK17A, ZCWPW1, PTGFRN, GIT1, PDIA3, LDLR, ME1, ABHD12, EID2B, CSNK1D, RAPGEF1, EVL, FBRS, AKAP10, LPGAT1, RNF187, USP3, VEZT, UBE2V2, NAE1, TSPAN3, PAPOLA, YTHDF2, COX5A, PAX3, MTMR3, SNRPB, DIPK1B, SAT2, RPL10A, EP300, CHCHD4, POLG, KHDC1, NDUFB2, UNC5A, SCAMP2, ZNF75A, KMT2B, PLCE1, CEP170, ZNF829, RAB11FIP3, SELENOW, TTLL4, NUDT19, CEP250, TSR1, AKAP7, CTDNEP1, APLP1, UBE2L3, OGFR, TBL3, ADGRB3, CLK3, POLR2J3, CDIP1, ARMH3, UBIAD1, DUSP28, KIF18B, FEM1B, BTRC, SLC9A8, USP16, MLF2, CEP85, ACTR2, CDC40, MOGS, ANKRD11, ATP5MC3, KATNBL1, ALDOA, ARHGEF7, WNT3, PIGP, DCTN4, NFKBIB, PPP1R9B, TLE5, PCGF3, GBX1, TSLIG3C, GRIK3, FBXL14, MBTPS2, ATXN2L, TLX3, ZNF175, BICRAL, TMEM63A, NOSIP, BARHL1, ZNF32
